Gene lists read by software from the paper's tables and supplementary files (Rummagene). Names were converted to human gene symbols, whatever the organism studied; row order is not kept.

Genes (13): HAVCR2, HK2, JPT1, LY6E, MAPK1, MMP9, PKM, PTEN, RUNX3, SHPRH, TCEAL1, TIMP3, YAP1
Column: main.nxml--Regulated_targets

Paper: PMC8749337
